Paper: PMC9066907
Source: Rummagene, which extracts columns of genes from supplementary tables. Genes are given as human symbols even where the study used another organism, and not in the table's order.

Column: 12967_2022_3399_MOESM3_ESM.xls-Sheet1-Table_S3_Target_mRNAs_of_the_SRSF9_protein_in_POSTAR2
Caption: a total of 1021 target mRNAs of the SRSF9 protein were identified (Additional file **3**)  Additional file 3: Table S3. Target mRNAs of the SRSF9 protein in POSTAR2
Genes (916): AARS2, AATF, ABAT, ABCA7, ABCC1, ABCC2, ABCC6, ABCD3, ABCG5, ABR, ABTB2, ACAP3, ACBD3, ACBD4, ACIN1, ACSF3, ACSL3, ACSM2A, ACSM3, ADAT1, ADD1, ADK, ADSS2, AEBP2, AFDN, AGAP1, AGAP3, AGBL3, AGPAT3, AHR, AHSG, AIG1, AJUBA, AK2, AKAP1, AKAP8L, AKR1C1, AKT2, ALDH2, ALDH7A1, ANAPC7, ANKRD11, ANKRD13D, ANKRD18A, ANKS3, ANKZF1, ANP32B, ANP32E, AP1G2, APLP2, APMAP, APOA5, APOB, ARAP1, ARFGAP1, ARFIP2, ARHGAP18, ARHGAP39, ARHGEF10L, ARHGEF28, ARHGEF40, ARID3A, ARID4B, ARIH1, ARIH2, ARPC4-TTLL3, ARVCF, ASCC3, ASGR2, ASL, ASNS, ASPH, ASPSCR1, ASXL1, ASXL2, ATAD2, ATF7IP2, ATG4B, ATL2, ATP11A, ATP7B, ATP9B, ATRN, ATXN1, ATXN10, ATXN7L1, AUP1, AXIN2, B4GALNT4, BAZ1B, BCAR1, BCL2L2, BCL2L2-PABPN1, BCL6, BHMT2, BIRC2, BLTP3A, BPTF, BRD2, BRD9, BRF1, BSDC1, BTAF1, C14orf119, C19orf25, C1GALT1, C1RL, C2, C20orf204, C2orf68, C2orf72, C3, CA5A, CABIN1, CABLES1, CALCOCO1, CALD1, CAPN15, CASP10, CCDC142, CCDC183, CCDC85C, CCNL2, CCNT2, CCS, CD2BP2, CDC14B, CDC27, CDHR3, CDK12, CDK5RAP3, CDKN1A, CDR2, CEACAM1, CEMIP, CENPB, CENPF, CEP170B, CERS4, CFAP20, CFLAR, CHD6, CHFR, CHKB, CHN2, CHORDC1, CHPF2, CHPT1, CHRD, CHTOP, CIRBP, CLSTN1, CLTC, CMIP, CMTM8, CNNM3, COA1, COG7, COL18A1, COL27A1, COL7A1, COL9A3, COMMD4, COPB1, COX19, CPE, CRACR2B, CREBZF, CRLS1, CRYBG3, CSAD, CSNK1D, CTBP1, CTDSPL, CTIF, CTNNB1, CTSH, CTTN, CUL4A, CUL7, CXXC5, CYBA, CYP2W1, DAP, DAZAP1, DCAF16, DCAF8, DDB2, DDX17, DDX55, DECR2, DEK, DENND11, DENND5A, DGKD, DGLUCY, DHCR24, DHRS2, DHRS3, DHX15, DHX16, DIAPH1, DIDO1, DLC1, DMAC2L, DMPK, DNAJC25, DNAJC25-GNG10, DNAJC5, DNHD1, DNMT3A, DOK6, DOT1L, DPP9, DQX1, DSN1, DSP, DUS1L, E2F4, EDEM1, EEF1D, EEF2K, EFHC1, EHBP1, EHMT2, EID3, EIF3B, EIF5B, EIPR1, ELL, ELL2, ELMO3, ELOVL2, ELP1, EML3, EML4, ENAH, ENC1, ENGASE, ENO3, ENPP1, EP300, EPB41L2, EPS8L2, ERBB3, ERCC2, ERH, ERICH1, ERRFI1, ERV3-1, ESF1, ESPN, ESRP2, ETFA, EVPL, EXOC3L4, EXOC5, F2, F7, FAAP20, FAM120B, FAM169A, FAM171A1, FAM193A, FAM193B, FAM20C, FANCA, FARP1, FASTK, FAT1, FBH1, FBXL15, FBXO17, FBXO31, FBXO33, FBXO44, FGFR1, FGFR3, FGFR4, FGL1, FILIP1L, FLNA, FLNB, FMNL2, FMO5, FNDC3B, FOXK2, FOXN3, FOXP4, FRAS1, FREM1, FTCD, FUOM, FUS, FXN, FZD5, GABRE, GALE, GATAD2B, GBA2, GBF1, GCFC2, GCN1, GCNT2, GDF15, GGA1, GGA2, GGT7, GIGYF1, GIGYF2, GLYCTK, GMCL1, GMDS, GNAS, GOLGA3, GOLGA4, GOSR1, GOSR2, GPATCH4, GPATCH8, GPC3, GPI, GRAMD1A, GREB1, GRTP1, GSDMD, GTF2H4, GTF3C1, GTPBP3, HABP4, HACD1, HDAC4, HDLBP, HERC4, HEXD, HEXIM1, HGD, HGFAC, HIC2, HIGD1A, HIPK2, HIVEP1, HK2, HLF, HM13, HMGA2, HMGB2, HNF4A, HNMT, HNRNPA2B1, HNRNPC, HNRNPDL, HNRNPH1, HNRNPH3, HNRNPU, HOMEZ, HPN, HS1BP3, HSD17B12, HSPA8, IARS1, IFNAR2, IGF1R, IGF2BP2, IGF2BP3, IKBKG, IMMP2L, ING5, INPPL1, INTS11, IP6K1, IP6K2, IQSEC1, IRF3, IRGQ, ISYNA1, ITGB1BP1, ITIH3, ITPA, ITPR2, JMJD7, KANSL3, KAT2A, KAT6B, KAZN, KBTBD2, KCTD3, KDM5D, KHNYN, KIAA0232, KIAA1191, KIF1C, KLC1, KLC4, KLF3, KLF6, KLHDC4, KLHL17, KLHL24, KLHL36, KMT2B, KMT2D, KXD1, LAMA5, LAMB1, LAMB2, LARP1B, LARP4B, LAS1L, LCAT, LENG8, LIMK2, LMO7, LONP2, LPCAT1, LRMDA, LRRC41, LRRFIP1, LTB4R2, LTBP3, LUC7L3, LYPLAL1, LZTS3, MACF1, MAD1L1, MAEA, MAFG, MAGED2, MAGI1, MAGI2, MAP3K11, MAP4K4, MAPK12, MAPK14, MAPK8IP3, MAT2A, MAVS, MBD3, MBNL2, MCF2L, MCL1, MCM3, MDM2, MED16, MEGF6, METAP2, METTL17, METTL23, METTL26, MEX3C, MFSD8, MGAT4B, MGAT5, MIA2, MICALL2, MIDN, MINK1, MLLT10, MLXIPL, MMAB, MPC1, MPG, MPRIP, MPZL1, MRPL20, MRPL27, MRPS25, MSI2, MST1, MTCL2, MTERF3, MTERF4, MTG1, MTSS2, MVD, MYO18A, MYO19, MYO1B, MZF1, NAP1L1, NARS1, NASP, NCBP3, NCDN, NCOA5, NCOR1, NCR3LG1, NDEL1, NDUFA10, NECAB3, NEDD4L, NEK6, NEK9, NES, NEU4, NFE2L2, NFRKB, NHSL1, NINL, NIPBL, NISCH, NKD1, NOP56, NOP9, NOS1AP, NOTUM, NPAS2, NPC1, NPM2, NR1H4, NR2F1, NR5A1, NR6A1, NRDC, NUBP1, NUCLEOLIN, NUMA1, NUP210, NUP214, NUP85, OAF, OGA, OPLAH, ORMDL1, OSBPL3, OSTM1, OXLD1, OXSR1, P3H3, P4HB, PABIR1, PABPN1, PACS2, PAH, PANK2, PAQR8, PARP4, PATZ1, PCED1A, PCF11, PCM1, PCSK6, PCSK9, PDE4D, PDIA4, PDLIM7, PDXK, PEG3, PELO, PELP1, PEX6, PFAS, PGGHG, PHAF1, PHETA1, PHF10, PHF14, PHKA2, PHPT1, PHRF1, PHYHIPL, PHYKPL, PIDD1, PIGG, PIGZ, PILRB, PIM3, PLA2G12A, PLCB1, PLCXD1, PLEC, PLLP, PLPP5, PLXNB1, PM20D2, PMM2, PNN, POFUT2, POLG, POLR3E, POLR3H, POU2AF3, PPP1R37, PPP1R3E, PPP1R9B, PPP2CA, PPP6R2, PREPL, PRH1, PRKAR1A, PRKAR1B, PRMT1, PRMT5, PROC, PRODH2, PRPF6, PRPSAP1, PRR14L, PRR4, PRR5, PRR5-ARHGAP8, PRRC2C, PSMG4, PSPH, PSRC1, PTBP1, PTCHD4, PTK2, PTMA, PTP4A3, PTPN1, PTPN12, PTPRN2, PUM2, PURA, PUS1, PVR, QRICH2, QTRT1, RAB11FIP3, RAB17, RABL6, RAD21, RANBP2, RANGAP1, RARRES2, RASGRF2, RB1CC1, RBM12B, RBM14, RBM14-RBM4, RBM25, RBM33, RBM39, RBM6, RBPMS, REC8, RELN, REPIN1, RER1, RERE, RETSAT, RFX5, RFX7, RGN, RHOT2, RIF1, RING1, RNASET2, RNF123, RNF146, RNF149, RNF213, RNF31, RNF4, RNF43, ROBO1, RPE, RPL31, RPP30, RPS6KA3, RPTOR, RRBP1, RTEL1, RTKN, RXRA, RXRB, SACK1G, SAT2, SBF1, SCARF2, SCFD1, SCMH1, SCML1, SCRN2, SDF2, SDR39U1, SEC31A, SECISBP2, SEMA4G, SEPTIN11, SEPTIN8, SEPTIN9, SET, SFI1, SFXN5, SGSH, SGSM2, SH2B1, SH3D19, SH3PXD2A, SHANK2, SHPK, SIRAL2, SKI, SKIC2, SLC12A7, SLC13A3, SLC13A5, SLC16A3, SLC17A9, SLC20A2, SLC22A23, SLC22A3, SLC22A31, SLC25A28, SLC25A39, SLC25A42, SLC26A6, SLC27A4, SLC2A1, SLC2A11, SLC2A4RG, SLC2A9, SLC30A6, SLC35E1, SLC35E2B, SLC38A10, SLC38A2, SLC39A11, SLC39A14, SLC39A4, SLC5A3, SLC66A2, SLC7A5, SLC9D1, SLCO4A1, SMG5, SMYD3, SNAPC3, SNTB1, SOD2, SOX12, SOX5, SOX9, SPATA20, SPATS2L, SPEN, SPG7, SPIDR, SPIRE2, SPOPL, SPRED1, SPRY1, SQLE, SRCAP, SREBF1, SREBF2, SREK1, SRSF1, SRSF4, SRSF5, SRSF6, ST6GAL1, STAT3, STC2, STK25, STX16, SUGP2, SUPT6H, SYNCRIP, SYNE4, SZT2, TACC1, TAF15, TAF1C, TAF4, TAFA5, TANGO2, TAOK1, TAOK2, TARDBP, TAS2R14, TASOR, TATDN2, TBC1D16, TBC1D23, TBC1D4, TBC1D8, TBC1D9, TBCD, TBCE, TBCK, TBL1X, TCF25, TDP2, TEPSIN, TF, TFCP2, TGFBR2, TGIF1, TIMM10B, TIMM29, TIMMDC1, TJAP1, TJP2, TKFC, TLE1, TLE3, TM9SF3, TMEM120B, TMEM181, TMEM263, TNK2, TNRC18, TNRC6A, TOLLIP, TONSL, TOP2A, TOP3B, TOX3, TP53INP1, TPD52L2, TPST1, TRAF4, TRAP1, TRAPPC10, TRAPPC12, TRIM16, TRIM24, TRIM26, TRIM4, TRIM41, TRIM44, TRIM47, TRIM65, TRIM71, TRIP12, TRMT11, TRMT2A, TRNP1, TRPC1, TSNARE1, TTC3, TTC31, TTC38, TTC39B, TTLL3, TWNK, TXNL4A, U2AF2, UBA5, UBE2D2, UBE2D3, UBE2I, UBE2Z, UBE3C, UBN1, UBR4, UBTD2, UCKL1, UGGT1, ULK1, UNKL, UQCRC2, USP36, USP39, USP40, UTP3, UTRN, VAPA, VAV2, VPS54, WDR13, WDR27, WDR43, WDR55, WDR6, WDR81, WNK2, WNK4, WRAP73, XPO6, YARS1, YDJC, YTHDC1, ZBED1, ZBED6, ZBTB10, ZC3H18, ZC3H7B, ZCCHC14, ZFAND5, ZFC3H1, ZFHX3, ZFPM1, ZFR, ZGPAT, ZHX2, ZNF117, ZNF217, ZNF251, ZNF254, ZNF276, ZNF3, ZNF316, ZNF317, ZNF326, ZNF334, ZNF444, ZNF445, ZNF548, ZNF605, ZNF638, ZNF644, ZNF687, ZNF69, ZNF7, ZNF721, ZNRF1, ZNRF3, ZRANB3, ZSCAN9, ZSWIM5, ZSWIM8, ZXDC

Column: 12967_2022_3399_MOESM3_ESM.xls-Sheet1-Unnamed_1
Caption: a total of 1021 target mRNAs of the SRSF9 protein were identified (Additional file **3**)  Additional file 3: Table S3. Target mRNAs of the SRSF9 protein in POSTAR2
Genes (911): AARS2, AATF, ABAT, ABCA7, ABCC1, ABCC2, ABCC6, ABCD3, ABCG5, ABR, ABTB2, ACAP3, ACBD3, ACBD4, ACIN1, ACSF3, ACSL3, ACSM2A, ACSM3, ADAT1, ADD1, ADK, ADSS2, AEBP2, AFDN, AGAP1, AGAP3, AGBL3, AGPAT3, AHR, AHSG, AIG1, AJUBA, AK2, AKAP1, AKAP8L, AKR1C1, AKT2, ALDH2, ALDH7A1, ANAPC7, ANKRD11, ANKRD13D, ANKRD18A, ANKS3, ANKZF1, ANP32B, ANP32E, AP1G2, APLP2, APMAP, APOA5, APOB, ARAP1, ARFGAP1, ARFIP2, ARHGAP18, ARHGAP39, ARHGEF10L, ARHGEF28, ARHGEF40, ARID3A, ARID4B, ARIH1, ARIH2, ARPC4-TTLL3, ARVCF, ASCC3, ASGR2, ASL, ASNS, ASPH, ASPSCR1, ASXL1, ASXL2, ATAD2, ATF7IP2, ATG4B, ATL2, ATP11A, ATP7B, ATP9B, ATRN, ATXN1, ATXN10, ATXN7L1, AUP1, AXIN2, B4GALNT4, BAZ1B, BCAR1, BCL2L2, BCL2L2-PABPN1, BCL6, BHMT2, BIRC2, BLTP3A, BPTF, BRD2, BRD9, BRF1, BSDC1, BTAF1, C14orf119, C19orf25, C1GALT1, C1RL, C2, C20orf204, C2orf68, C2orf72, C3, CA5A, CABIN1, CABLES1, CALCOCO1, CALD1, CAPN15, CASP10, CCDC142, CCDC183, CCDC85C, CCNL2, CCNT2, CCS, CD2BP2, CDC14B, CDC27, CDHR3, CDK12, CDK5RAP3, CDKN1A, CDR2, CEACAM1, CEMIP, CENPB, CENPF, CEP170B, CERS4, CFAP20, CFLAR, CHD6, CHFR, CHKB, CHORDC1, CHPF2, CHPT1, CHRD, CHTOP, CIRBP, CLSTN1, CLTC, CMIP, CMTM8, CNNM3, COA1, COG7, COL18A1, COL27A1, COL7A1, COL9A3, COMMD4, COPB1, COX19, CPE, CRACR2B, CREBZF, CRLS1, CRYBG3, CSAD, CSNK1D, CTBP1, CTDSPL, CTIF, CTNNB1, CTSH, CTTN, CUL4A, CUL7, CXXC5, CYBA, CYP2W1, DAP, DAZAP1, DCAF16, DCAF8, DDB2, DDX17, DDX55, DECR2, DEK, DENND11, DENND5A, DGKD, DGLUCY, DHCR24, DHRS2, DHRS3, DHX15, DHX16, DIAPH1, DIDO1, DLC1, DMAC2L, DMPK, DNAJC25, DNAJC25-GNG10, DNAJC5, DNHD1, DNMT3A, DOK6, DOT1L, DPP9, DQX1, DSN1, DSP, DUS1L, E2F4, EDEM1, EEF1D, EEF2K, EFHC1, EHBP1, EHMT2, EID3, EIF3B, EIF5B, EIPR1, ELL, ELL2, ELMO3, ELOVL2, ELP1, EML3, EML4, ENAH, ENC1, ENGASE, ENO3, ENPP1, EP300, EPB41L2, EPS8L2, ERBB3, ERCC2, ERH, ERICH1, ERRFI1, ERV3-1, ESF1, ESPN, ESRP2, ETFA, EVPL, EXOC3L4, EXOC5, F2, F7, FAAP20, FAM120B, FAM169A, FAM171A1, FAM193A, FAM193B, FAM20C, FANCA, FARP1, FASTK, FAT1, FBH1, FBXL15, FBXO17, FBXO31, FBXO33, FBXO44, FGFR1, FGFR3, FGFR4, FGL1, FILIP1L, FLNA, FLNB, FMNL2, FMO5, FNDC3B, FOXK2, FOXN3, FOXP4, FRAS1, FREM1, FTCD, FUOM, FUS, FXN, FZD5, GABRE, GALE, GATAD2B, GBA2, GBF1, GCFC2, GCN1, GCNT2, GDF15, GGA1, GGA2, GGT7, GIGYF1, GIGYF2, GLYCTK, GMCL1, GMDS, GNAS, GOLGA3, GOLGA4, GOSR1, GOSR2, GPATCH4, GPATCH8, GPC3, GPI, GRAMD1A, GREB1, GRTP1, GSDMD, GTF2H4, GTF3C1, GTPBP3, HABP4, HACD1, HDAC4, HDLBP, HERC4, HEXD, HEXIM1, HGD, HGFAC, HIC2, HIGD1A, HIPK2, HIVEP1, HK2, HLF, HM13, HMGA2, HMGB2, HNF4A, HNMT, HNRNPA2B1, HNRNPC, HNRNPDL, HNRNPH1, HNRNPH3, HNRNPU, HPN, HS1BP3, HSD17B12, HSPA8, IARS1, IFNAR2, IGF1R, IGF2BP2, IGF2BP3, IKBKG, IMMP2L, ING5, INPPL1, INTS11, IP6K1, IP6K2, IQSEC1, IRF3, IRGQ, ISYNA1, ITGB1BP1, ITIH3, ITPA, ITPR2, JMJD7, KANSL3, KAT2A, KAT6B, KAZN, KBTBD2, KCTD3, KDM5D, KHNYN, KIAA0232, KIAA1191, KIF1C, KLC1, KLC4, KLF3, KLF6, KLHDC4, KLHL17, KLHL24, KLHL36, KMT2B, KMT2D, KXD1, LAMA5, LAMB1, LAMB2, LARP1B, LARP4B, LAS1L, LCAT, LENG8, LIMK2, LMO7, LONP2, LPCAT1, LRMDA, LRRC41, LRRFIP1, LTB4R2, LTBP3, LUC7L3, LYPLAL1, LZTS3, MACF1, MAD1L1, MAEA, MAFG, MAGED2, MAGI1, MAGI2, MAP3K11, MAP4K4, MAPK12, MAPK14, MAPK8IP3, MAT2A, MAVS, MBD3, MBNL2, MCF2L, MCL1, MCM3, MDM2, MED16, MEGF6, METAP2, METTL17, METTL23, METTL26, MEX3C, MFSD8, MGAT4B, MGAT5, MIA2, MICALL2, MIDN, MINK1, MLLT10, MLXIPL, MMAB, MPC1, MPG, MPRIP, MPZL1, MRPL20, MRPL27, MRPS25, MSI2, MST1, MTCL2, MTERF3, MTERF4, MTG1, MTSS2, MVD, MYO18A, MYO19, MYO1B, MZF1, NAP1L1, NARS1, NASP, NCBP3, NCDN, NCOA5, NCOR1, NCR3LG1, NDEL1, NDUFA10, NECAB3, NEDD4L, NEK6, NEK9, NES, NEU4, NFE2L2, NFRKB, NHSL1, NINL, NIPBL, NISCH, NKD1, NOP56, NOP9, NOS1AP, NOTUM, NPAS2, NPC1, NPM2, NR1H4, NR2F1, NR5A1, NR6A1, NRDC, NUBP1, NUCLEOLIN, NUMA1, NUP210, NUP214, NUP85, OAF, OGA, OPLAH, ORMDL1, OSBPL3, OSTM1, OXLD1, OXSR1, P3H3, P4HB, PABIR1, PABPN1, PACS2, PAH, PANK2, PAQR8, PARP4, PATZ1, PCED1A, PCF11, PCM1, PCSK6, PCSK9, PDE4D, PDIA4, PDLIM7, PDXK, PEG3, PELO, PELP1, PEX6, PFAS, PGGHG, PHAF1, PHETA1, PHF10, PHF14, PHKA2, PHPT1, PHRF1, PHYHIPL, PHYKPL, PIDD1, PIGG, PIGZ, PILRB, PIM3, PLA2G12A, PLCB1, PLCXD1, PLEC, PLLP, PLPP5, PLXNB1, PM20D2, PMM2, PNN, POFUT2, POLG, POLR3E, POLR3H, POU2AF3, PPP1R37, PPP1R3E, PPP1R9B, PPP2CA, PPP6R2, PREPL, PRH1, PRKAR1A, PRKAR1B, PRMT1, PRMT5, PROC, PRODH2, PRPF6, PRPSAP1, PRR14L, PRR4, PRR5, PRR5-ARHGAP8, PRRC2C, PSMG4, PSPH, PSRC1, PTBP1, PTCHD4, PTK2, PTMA, PTP4A3, PTPN1, PTPN12, PTPRN2, PUM2, PURA, PUS1, PVR, PWWP3A, QRICH2, QTRT1, RAB11FIP3, RAB17, RABL6, RAD21, RANBP2, RANGAP1, RARRES2, RASGRF2, RB1CC1, RBM12B, RBM14, RBM14-RBM4, RBM25, RBM33, RBM39, RBM6, RBPMS, REC8, RELN, REPIN1, RER1, RERE, RETSAT, RFX5, RFX7, RGN, RHOT2, RIF1, RING1, RNASET2, RNF123, RNF146, RNF149, RNF213, RNF31, RNF4, RNF43, ROBO1, RPE, RPL31, RPP30, RPS6KA3, RPTOR, RRBP1, RTEL1, RTKN, RXRA, RXRB, SACK1G, SAT2, SBF1, SCARF2, SCFD1, SCMH1, SCML1, SCRN2, SDF2, SDR39U1, SEC31A, SECISBP2, SEMA4G, SEPTIN11, SEPTIN8, SEPTIN9, SET, SFI1, SFXN5, SGSH, SGSM2, SH2B1, SH3D19, SH3PXD2A, SHANK2, SHPK, SIRAL2, SKI, SKIC2, SLC12A7, SLC13A3, SLC13A5, SLC16A3, SLC17A9, SLC20A2, SLC22A23, SLC22A3, SLC22A31, SLC25A28, SLC25A39, SLC25A42, SLC26A6, SLC27A4, SLC2A1, SLC2A11, SLC2A4RG, SLC2A9, SLC30A6, SLC35E1, SLC35E2B, SLC38A10, SLC38A2, SLC39A11, SLC39A14, SLC39A4, SLC5A3, SLC66A2, SLC7A5, SLC9D1, SLCO4A1, SMG5, SMYD3, SNAPC3, SNTB1, SOX12, SOX5, SOX9, SPATA20, SPATS2L, SPEN, SPG7, SPIDR, SPIRE2, SPOPL, SPRED1, SPRY1, SQLE, SRCAP, SREBF1, SREBF2, SREK1, SRSF1, SRSF4, SRSF5, SRSF6, ST6GAL1, STAT3, STC2, STK25, STX16, SUGP2, SUPT6H, SYNCRIP, SYNE4, SZT2, TACC1, TAF15, TAF1C, TAF4, TAFA5, TANGO2, TAOK1, TAOK2, TARDBP, TASOR, TATDN2, TBC1D16, TBC1D23, TBC1D4, TBC1D8, TBC1D9, TBCD, TBCK, TBL1X, TCF25, TDP2, TEPSIN, TF, TFCP2, TGFBR2, TGIF1, TIMM10B, TIMM29, TIMMDC1, TJAP1, TJP2, TKFC, TLE1, TLE3, TM9SF3, TMEM120B, TMEM181, TMEM263, TNK2, TNRC18, TNRC6A, TOLLIP, TONSL, TOP2A, TOP3B, TOX3, TP53INP1, TPD52L2, TPST1, TRAF4, TRAP1, TRAPPC10, TRAPPC12, TRIM16, TRIM24, TRIM26, TRIM4, TRIM41, TRIM44, TRIM47, TRIM65, TRIM71, TRIP12, TRMT11, TRMT2A, TRNP1, TRPC1, TSNARE1, TTC3, TTC31, TTC38, TTC39B, TTLL3, TWNK, TXNL4A, U2AF2, UBA5, UBE2D2, UBE2D3, UBE2I, UBE2Z, UBE3C, UBN1, UBR4, UBTD2, UCKL1, UGGT1, ULK1, UNKL, UQCRC2, USP36, USP39, USP40, UTP3, UTRN, VAPA, VAV2, VPS54, WDR13, WDR27, WDR43, WDR55, WDR6, WDR81, WNK2, WNK4, WRAP73, XPO6, YARS1, YDJC, YTHDC1, ZBED1, ZBED6, ZBTB10, ZC3H18, ZC3H7B, ZCCHC14, ZFAND5, ZFC3H1, ZFHX3, ZFPM1, ZFR, ZGPAT, ZHX2, ZNF217, ZNF251, ZNF254, ZNF276, ZNF3, ZNF316, ZNF317, ZNF326, ZNF334, ZNF444, ZNF445, ZNF548, ZNF605, ZNF638, ZNF644, ZNF687, ZNF69, ZNF7, ZNF721, ZNRF1, ZNRF3, ZRANB3, ZSCAN9, ZSWIM5, ZSWIM8, ZXDC
